Source: Rummagene, which extracts columns of genes from supplementary tables. Genes are given as human symbols even where the study used another organism, and not in the table's order.

Genes (831): MLANA CAD ATP6V0A4 UQCRB SVIL GAPDH MDN1 ANKH BUD23 HSF1 BTAF1 DERL1 SUMO2 INTS13 MBIP SDF4 EIF3F MYL6 IFT27 MED8 TANC1 PA2G4 CNOT2 GDF15 MCM7 COL4A5 ALAS1 EIF5A VDAC2 FERMT2 NOC2L PEX3 ALG8 CDK5RAP2 S100PBP PABPC1 CPN1 TIMM23B HIF1A SCD RPS17 CCT3 COPB1 LGALS3 BTBD2 TGFBR2 UTP4 IFT81 NDC80 VGF IARS1 RSU1 PRPF19 KRT19 PAGE5 TSC2 USP36 ZFYVE16 POLA2 MCM4 H2BC12 HDAC10 MAGED1 SMIM30 EDC4 EPS15 FAM50A TPX2 SASH1 ARID4B TNRC18 USP7 MAGEB2 ZNF445 TKT ADAM10 FUBP3 PARP14 SON AAAS MAD2L2 WDR48 TRERF1 NOMO2 GTF2I UBL5 IKBIP TUBB TANC2 EVI5 NQO1 SFI1 MET BCL9 DDX46 CLTC KRT80 SMYD3 RPL13A PREPL MED16 PRUNE2 MDP1 ATP6V1C1 MLF1 THOC2 SRP68 SSR4 TYMS IRS2 EEF1A1 MSH6 UEVLD RBBP5 RPL3 SLC75A1 NUP205 KBTBD2 FAM76B CAND1 NMRAL1 DYNLL1 PSPH SLC25A5 DNAJA1 NOB1 CCT6A CTNNB1 COPB2 ACSL3 TRIM11 EIF3H STXBP3 SECISBP2 KDM1B CPNE8 NBEAL1 TRPV2 SRRM2 MTOR ID3 FTO NCAPD2 DDX3X MICU2 MAP4 SEC11C EXOC6B TUBA1C ARHGAP35 ATP6AP1 HRH1 SNX18 SGK1 OGT SOX4 IWS1 EXOC2 MEN1 PSIP1 GTF2E2 CAVIN1 VEPH1 TNPO1 DAZAP2 CCNI PSME3 CLIC1 SCNN1A RPN2 IGBP1 KDM1A RRBP1 SECISBP2L SART1 SOAT1 APPBP2 WDR19 SENP5 SCFD1 PRELID1 IFT172 EIF3CL PCBP2 SQSTM1 SEL1L MSH2 ARCN1 SEC14L1 SNRPA TOP3B NDUFC2 HPS4 FNDC3B EIF4A3 SYNE2 EIF3B BAG5 ZBTB7B TCF25 PHB1 HLA-DRB3 WDR18 ATR TWF2 EBNA1BP2 AP1B1 PSMD3 GGNBP2 SDC3 CHPF TRIP4 SMTN ABCA1 CBX2 PNMA8A IP6K2 FRG1 SFPQ SREBF2 CAST CASKIN2 IMP3 STX18 AIFM1 NONO SMCHD1 GPS1 IL6ST DGCR6 HNRNPD RAB5IF ARMC9 STRN TMEM41B FAM43A SCP2 SNTB1 MFSD12 GPM6B RBM4 RETSAT PIR DHX9 STT3A VMA12 RPS3 MRPL43 KPNA5 ATP6V1A TAF1B MED23 AXIN1 MRPL41 NOP2 PSMD1 MAP1B PTBP1 CUL4B BABAM2 TBK1 CTBS ZNF143 CSDE1 MED20 SNRNP70 GPX1 ASB6 AZIN1 SRP14 ERGIC3 EIF4B AARS1 TMEM214 NFE2L2 GUF1 ZBTB33 VPS13B GNB2 CA8 CAPN2 INTS3 HNRNPLL SLC20A1 AKAP1 SEC31A ECHDC1 KRT9 CNOT1 FBXO32 PRKAR1A WDR36 NCKAP1L ARRDC1 MTHFD2 PET117 NUP50 IRF1 PRR14L MRFAP1 ITGAV OCA2 DDX52 ALDOA FARP2 H1-0 RPL32 IRAK2 ZNF428 TRIM37 ODF2 SDCBP TLN1 EXOSC4 AURKB MAGEA12 RPSA FLOT1 YWHAZ NUS1 HSD17B14 CD99L2 FLNA SMS MED12 VTI1B PHF3 TSC22D3 TSEN34 CDK12 PNKP ABCA13 DKC1 VPS35 PANK2 CREM ACP2 EIF4H WASHC4 MITF QPRT APC SNRNP200 ASAH1 MAGEC2 MACROH2A1 PLS1 IFITM3 CCT2 RPS3A RPL24 RFC4 MED19 ZBTB38 UBR4 SLC5A4 DCTN1 COPS6 RTKN CALU XRCC5 PELP1 TMEM147 DLGAP4 CCNB1 POGLUT3 ARHGAP45 FLII MOCOS NAGLU DDX49 NCLN VPS33A RPS16 SP140 OSBPL10 SLC45A2 IER3 NOP56 RPTOR CALD1 STXBP4 PNN HEATR5B PLEC EIF4G1 SYNJ1 PUM3 NDUFS5 PTGS2 CNTNAP3B RB1 RANGAP1 GSPT1 USP10 PSMA6 ANAPC1 AP3M2 MIMS1 RPL5 PCNX3 RPL27A CCT5 ATRNL1 ENC1 USP22 GTPBP2 SBNO1 KIF5B ARHGAP12 UQCC5 ORC3 USF1 HEXB SLC6A1 PAPSS2 ANXA2 TRIM44 GATC CTSD PSMC3 SNRPB2 SKAP2 GCN1 WDR26 TENT5C OSMR RAN TIPRL ATXN10 NIBAN2 G3BP1 XPO6 BTG1 ANKRD44 TMEM67 RTF2 SLC4A3 HNRNPA1L2 AP2B1 GTF3C2 ORAI3 RHOB PEX26 MFN1 ANKRD52 HUWE1 MYH9 OXR1 ANXA1 UTP3 SRXN1 GMPR UBA1 CTTNBP2 CENPE LRCH3 PPP4R3B NSD2 COPA DEGS1 KRT1 FASN RBM23 TSNAX AHNAK INPP5F LONP2 MRPS7 ECD NUP155 DNMT1 MCM5 THEMIS2 CEP250 TPD52L1 HSPB1 TMCO1 POLR3D CD99 VIRMA ZER1 SMIM20 NRDC RBM12B SEC23B MRFAP1L1 ZFR HSPA6 KIF11 EXOSC2 NUP160 GMDS FKBP9 EPB41L2 VDAC1 SLC38A10 VAPB SLC25A32 RAB5C APOL1 ALYREF ANKHD1 SEMA5A HIBADH CD2BP2 VIM UNC45A CLASP1 KPNA2 SLC16A6 XPO4 KRT10 RBM25 HMCES PXK YY1 EIF2S3 ZMYM2 RPS8 ATRX PRKDC PLEKHH1 CCND1 RPL23A COMMD9 DHX8 COX5B CNDP2 BCAP31 PRCP RNPEP PRELID3B YTHDF2 NEK6 ELOB ANKRD17 AHCY TIMM50 MBOAT7 MAGED2 PSMA4 ATP1A1 HNRNPAB SPTAN1 RABAC1 ARHGEF26 SETD7 IFI30 SIGMAR1 SPTY2D1 BRD4 HERPUD1 UBE2B TRPC4AP RPLP1 USP9X PPCDC PHRF1 SMC3 CHCHD6 G2E3 HNRNPA3 WASHC5 NISCH FASTKD4 KRT2 HNRNPL FUBP1 PEDS1 APEX1 TPP1 ATP5MF IMMT PLS3 SLC12A9 CHD9 DDTL KIF2C CDC5L SHC1 CLIC4 ATXN2L TIMM17A COPZ1 TCF4 DAB2 DNAJC10 TTC22 NCBP1 PKN1 PSMD8 MYCBP2 LPP BICD2 CCT7 PLD1 TTF2 NENF SRA1 RRM1 CELSR1 SIL1 LRRC40 ANP32E DNAAF5 RPS11 HLA-E KANK2 DSTN OTUD5 ABCF3 RNASEH2A TFRC DCT SND1 GNAS IK DNAH6 IFT57 RPS5 CPD FBXW11 PRDM4 POLR3B YIF1A RPN1 LEMD2 RPL35 CFL1 EEF2 SERBP1 PMEL GPR143 MYO10 RBBP7 PATL1 SRP54 ATP5PD TPD52 RSL1D1 PSMD14 HCFC1 TPCN1 ABCF2 STARD13 CAMSAP2 HNRNPC SPANXB1 PCNA USF3 NCBP3 PABPC4 RINT1 GTF3C1 SLC27A3 DHX15 ETV4 GPN1 GPHN AQR ACTB DCBLD2 TYW2 KLHL7 XPO1 DYNC1LI2 YME1L1 TMEM9B HSPA4 RAB11A PCCB RBM28 TDRD7 DRG1 MRPL19 SPTLC1 AAMP TRIO RPL12 ZNF777 RTRAF STEEP1 DCAF13 LYAR SMU1 RNF213 SF3B3 COPS7A SIAH1 NPLOC4 TYR PHF20L1 NAV2 SRP72 ARF3 TPR RGS10 RPS21 EFR3B RAB7A RPL4 BBX TUBA1B FAM199X KIDINS220 POMP UBE2T MEGF10 ILF2 SKIC2 PSMB7 NEDD9 DROSHA TMEM69 TCAF1 LDHA ADAM8 TMEM14B CFAP97 GNB5 RIOK2 INTS8 COMMD8 FAIM JUP GALNT2 CNPY4 IQGAP1 HSPH1 LTBP2 ARHGEF18 ZC3HAV1 RPL10A SUGT1 EPHX1 CGNL1 P3H4 RFC5 EXT2 UBA6 PTBP3 NUCLEOLIN CAPN3 HNRNPA2B1 OAS3 SCOC STARD7 PGK1 BTF3 ABCA5 TACC3 DYNC1H1 EMC1 IGF2BP3 ACLY ZNF318 NDUFB7 PCBD1 NTMT1 NDUFA11 HLA-A CSE1L RNF20 NUP93 SLC35B3 ADAT1 CGGBP1 SELENOH CD59 STAT6 GTPBP4 GREB1 MS4A14 ERBIN IGHMBP2 TIMCC SIK2 EHD2 YBX1 TSLIG2 BRAT1 COA3 SLC25A3 PCBP1 PPP2R1A URM1 LMNA FBXO28 SESN1 BZW1 STMN1 COPG1 HEATR6 SEL1L3 DNTTIP2 MED6 TAP2 DAPK3 KTN1 ATP1A4 TFR2 NDUFB11 PLXNA4 FKBP15 CKS2 MKRN1 KRT18 TBC1D16 MIF GYG2 EEF1E1 GTF2H2 TFE3 ZNF335 DDX6 SHQ1 PSMB3 IBTK PRAME MOV10 HDAC2 PYGB DMTF1 TRRAP NOC3L BTBD9 SELENON RPL19 RPS27A ATOX1
Column: 41467_2020_16588_MOESM5_ESM.xlsx-3_1_SKMEL5_1-Unnamed_3
Caption: DMSO for each cell line, and data were normalized using hipMHC standards (Supplementary Fig. **3**)  Supplementary Data 3

Genes (1163): COPB2 SSRP1 KRT10 DLGAP4 MRPL41 TRIM28 GUF1 EXT2 NMRAL1 SPAG7 TMED7 OGT XYLB KIF11 NPLOC4 KRT18 PABPC4 ATM CCT4 KNDC1 PDS5B KIF13A HSPB9 P3H4 HNRNPA2B1 STAM MAGT1 SRXN1 CPQ IGF2BP3 BICD2 STK17A SNX18 CDC6 NUFIP2 PRDM4 PTGR3 UQCR10 WDR3 LRCH3 SFR1 DENND6A TPCN2 DYNC1I1 GPN1 PPP2R1A MED20 INTS13 CCT3 KDM5B MSMO1 CREB5 XPO1 FNDC3B NFKBIZ SIAH1 MED21 NDC80 PTPN13 UBE2T MCM7 ZNRD2 ESRRA AKAP1 YWHAZ MEGF10 DDX3X CLASP1 COL4A5 SMU1 GNAS C20orf96 ALAS1 SUPT5H CHPF RNF168 RICTOR MAGEB2 SFSWAP ALG11 CLP1 TSPAN16 STEEP1 EXD2 SDCBP CCZ1B TNRC6A RPL5 GYG2 SNU13 EXOSC7 CD109 CCND1 CXCL1 IK CTBS SCOC SLC25A5 RINT1 RDX MED19 PSMD8 DCTPP1 OTUD5 MCM3AP RPAP1 SEC11A RASSF8 WDR48 NCKAP1L DCAF13 PANK2 DEPDC1B MYL6 CHTF8 DGCR6 RAB11A CCT2 SLC12A9 ATR SKIC2 GCLM G3BP2 MRPL43 IMMT TSEN34 AAMP RPL3 PDS5A XPO4 COPS5 CYP51A1 TSG101 KLHL7 CEP250 MAVS RPN1 EP300 ABI2 USP22 ZNF574 ZYG11B ZNF638 TXNL4A SCRIB VGF TBC1D16 ARHGEF26 APPBP2 MBTPS2 SLC35A3 RPGRIP1L PSMD1 HPS4 RNF213 YWHAB MYOF NELFCD PNMA8A SF1 SNX9 BTBD2 TACC3 IGHMBP2 LDHA DENND10 CCNDBP1 FLNB SF3A1 TACC1 RPS3A UBE2A SERBP1 TMEM219 TRIM62 GNB2 OAS3 HMCN1 ELF1 ANAPC1 TGFB1 AZIN1 HNRNPD TASOR RALGPS2 AQR KRT79 HCFC1 MAGEH1 ANK2 SF3B1 SSH2 CTSD KDM1B PRAME NIBAN2 RPL4 SOAT1 YTHDF2 SRPRA RPS3 ABL2 TRAPPC5 PTPRZ1 SCAMP2 ZFYVE27 CDC42BPA COPA PLA2R1 CAPZA2 LSS SCFD1 CDK6 THAP4 CD99 WASHC4 TOLLIP AARSD1 LAMB3 KIN NRF1 RAB7A BRCA1 ZNFX1 COMMD9 RPS21 STT3A GDF15 TANC1 HNRNPA3 ELP2 COPS7A ABCB8 NUF2 POTEF EIF5A NDUFA11 LYAR SRP14 FLOT1 MCM4 QPRT FAM43A NOMO2 TTF2 USP36 ASB3 AFG3L2 NUCLEOLIN NDUFA6 CMAS SRP68 APOL1 CHD9 NCBP1 MCAM PAPSS2 BZW1 STXBP3 SACK1H POLR3G RBBP5 ILF2 DDX5 PLK2 ARMC9 LGALS3 ZNF827 APC RNF40 NDUFC2 APOO MPP1 ADAM10 DNMT1 DUSP7 MLANA ASAH1 ZNF318 PHF3 PSMC2 TRIO NUCKS1 PSMB7 ELF2 KIDINS220 ATP6V1D ECD HUWE1 NEK6 GPR143 SMTN EIF3F INTS8 WDR26 HYCC1 CASP8AP2 AIFM1 ITPRID2 EHMT1 KIF3A MT-ND2 CCDC14 CASTOR2 FKBP15 ITM2C SHQ1 ATOX1 EPB41L2 USF1 ZMYND8 VMA12 ATP5MF BCL9 CHID1 PTBP1 ERCC5 FUBP3 BPTF ACTB RAVER1 RPL18 PPCDC ORC4 FAM199X INTS1 RRM1 TMEM126B BLOC1S1 AGL PBXIP1 OSER1 SFI1 AXIN1 ELP1 VEPH1 EIF2S3B CYP1A1 GPATCH11 AHNAK RPS8 AKAP12 SIL1 NEDD9 CNOT2 PIR TFAP2B IFI30 SLC35B3 SLC38A1 DYNC1LI2 NAA20 ATP6V0A4 HEATR6 STMN1 MRPL12 DNASE1L1 CD99L2 BICD1 BACC1 SACK1B BCAP31 RETSAT PRPF19 ZXDC FAM174C GPX1 KIF2C ZFR KAZN TUBB JAK1 IFT27 MRFAP1 MKI67 ARMCX1 KBTBD2 IMP3 GAPDH HNRNPA1L2 ITSN2 KTN1 FASTKD4 POLR3C CPNE8 TOP1 DUS1L ANXA1 PEX26 GTF2H5 EIF4B SESN1 SLC4A1AP REPS1 EIF3H ATRN URI1 DYNLL1 NSD3 CCNI DAB2 WDR7 ANAPC16 PLIN2 ARPC4 SYNJ1 RBM34 GSPT1 CNDP2 ARPC1B SORD APOOL TRIM65 STXBP4 SRGAP2 CA8 MFSD12 BAG5 USP9X AAAS TCF4 NFKBIB SON CHD6 MELTF NSUN2 ARHGAP35 ACSL4 IP6K2 PLEKHH1 BRF1 YDJC FN1 HSD17B14 PI4KB NOP56 LSM8 MOCOS S100PBP MAPRE1 PSMD2 PEX39 C11orf96 PRPF8 TAP2 ADAT1 TFE3 DHX29 SRA1 MTFP1 CLUH NAE1 ORC3 ARSB SLC1A4 MYCBP2 SERPINB6 ATP6V1C1 FARP2 MAGED2 EEF1A1 MDC1 JAKMIP1 TSNAX CCDC127 TMEM87A POLRMT ZNF292 PAGE5 FTO BTF3 EPS15 AP3D1 LMNB1 MET DKC1 NEFL GPS1 APP MIMS1 RAB5C PSMD14 GBF1 HSD17B4 ODC1 UBE2B NDUFB7 UBA1 CDK5RAP2 PHF20L1 STRN NBN PALM2AKAP2 LMNA NRDC HSPH1 MCM5 OCA2 TAB1 URGCP LRRC59 VPS37A DHX15 MKRN1 DEGS1 ECPAS TNC FLNA LPP CDK3 ADGRG1 EEF2KMT PGK1 CLINT1 ASB6 FMR1 DDX52 MADD KRT1 PELP1 YIF1A URB1 SORBS1 SIK2 OS9 MSH6 PPP1CA SRP72 PTGS2 VAPB SCARB1 ZWINT TIMCC SND1 DNAAF5 FOXO1 CAMTA1 CNOT1 LGALS3BP ARHGAP12 VIM FANCC CHD4 VAT1 CUL4B ARCN1 LIMCH1 TOP2A WDR11 ESCO2 TMEM147 OBSL1 KPNA2 GREB1 ATG13 MAP4 EPS8 G2E3 HDAC10 TMEM214 PRELID1 TRPV2 PYGB HADHA FANCI SLC2A13 WDR19 STK10 MON2 MAGEC2 PRUNE2 ST13 DDX24 TAX1BP1 EIF4G1 PSME3 MYH11 ZBTB7B KPNA1 DCAF1 MED12 DYNLRB1 PTBP3 NUP50 IFITM3 TSC22D3 TNPO3 DNAH6 DMTF1 SEC23B EPB41 COPG2 FASN UBXN8 ATP6AP1 BBX ITGB8 CTSE VPS33A CPSF1 ANKHD1 PEG10 TCTN3 JRKL MOB1A AHCTF1 EEF1B2 DGAT1 DHX35 ODF2 SUGT1 GALNT2 H3-3A PRKDC CDH19 SPHK2 BTAF1 MTREX MLF1 HIBADH TCF20 PRELID3B HNRNPL BZW2 GTPBP4 CDK12 HOMER1 CCT7 TEX10 NONO HNRNPR GOLGA4 NPAT NOC3L NBEAL1 DCTN1 CCNB1 TIMELESS NCOA7 RNF123 SGK1 KDM5A PARP9 BRCA2 ARRDC1 SNCA TMEM60 ARF3 MED16 DST IER3 ARHGEF18 CIRBP TYR KDM1A STX18 TBX2 HNRNPLL PTER ATP6V1A HNRNPAB ABCF2 PNN ERGIC3 SRPX POLDIP3 CCDC85B HEXA CLIP1 SMS SLC25A32 ZMIZ1 PHRF1 CFL1 RBBP4 ZBTB37 MAGEA12 NBDY TRIM22 NISCH ATP6V0A1 VDAC1 RNMT WDR72 RNF20 EIF4H ZBTB40 SRP54 EHD2 MYO10 HNRNPU KIF20B PA2G4 AHCY MACROH2A1 RPS17 SREBF2 MAD2L2 ZNF777 SEC14L1 RHOC PIGT SLC38A10 ACLY SNX25 TMEM69 ALG3 ZNF335 TIMM23B VCPIP1 TDRD7 ITGAV HSF1 SIGMAR1 INPP5F PNKP ATP2B4 SUPT6H PIK3C2A HEBP1 EEF2 NCBP3 TRRAP CD59 USP11 HERPUD1 CUL1 EFR3B CENPB RRP9 CCAR1 MIF CYC1 FANCD2 EXOC6B CTNNA2 PABPC1 DCBLD2 CDC5L DEPTOR KPNB1 INF2 EIF3CL CPN1 DDRGK1 ABCF3 GCN1 CARMIL1 RAB5IF SDC3 SQSTM1 WASHC5 CELSR1 SLK PDXDC1 RIOK2 RBM23 DAPK3 WDR44 DFFB THOC2 SART1 ANKH FAM76B PLEKHA8 VPS13B MITF ADD3 COPS6 ATP6AP2 ATP6V1H CLTC ADD1 AIFM2 SHC1 SAMM50 UTP3 AP2S1 AGPS TMEM67 FKBP9 PCBP1 TFRC IWS1 RRP1 BTBD9 SLC75A1 RTCB KIF1B CUL7 CEP57 EXOSC4 APEX1 UBR5 RAN UTP4 PHB1 CENPF COQ9 DDX49 NDUFS5 ZNF445 DCT APOE CRYBG3 ITGA4 RSL1D1 MAP2K7 ELOB CDC42EP1 VDAC2 DYNC1H1 RLIM IFT57 YME1L1 NUP155 CTNNB1 HSPA4L SMPD4 DRG1 RAI14 XIAP CDC42EP3 ZBTB33 NOC2L TOP3B CKS2 NUS1 LARS1 UBL5 SMIM30 SNRNP200 IARS1 MAN2B2 GOLGA2 PDCD6IP GRHPR GMDS SH3TC1 KAT14 EIF3D SEC61A1 CARD10 ATRX HS1BP3 SHROOM3 FRG1 SRRM2 RPL10A HIF1A CTBP1 STAT1 CNOT9 DROSHA PCBP2 HRNR HIP1R SLC45A2 ANAPC5 AURKB PRKAR1A ALYREF NUMA1 RAD21 APOC3 UBQLN1 USF3 PARP1 CAPRIN1 RBM28 SEL1L TEP1 RTKN FNBP4 CAVIN1 APCS MRPS7 XRCC5 SSNA1 PSMA6 ZC3HAV1 SNTB1 RTRAF PI4KA TANC2 RPS2 HEATR5B OPA1 DHX36 NR4A3 SREBF1 GPKOW CSNK2A1 RPN2 HPS5 SUMO2 TDG MAGEE1 PREPL MINDY4 PLRG1 TNPO1 UQCC5 KIFC1 SSR4 RNF215 DTL FCHO2 TAP1 EIF4A3 NFE2L2 UNC45A PFDN5 GPHN SETD7 CHMP4C MED6 H2BC5 GPM6B HOXD11 MTOR PCNX3 SPTLC1 THEMIS2 GEMIN4 SECISBP2 MAF CAPN3 DUS2 RPS27A SLC5A6 EMC1 RPS19BP1 CCT5 HDAC2 KMT5A AMDHD2 SMC3 CAST CASKIN2 NQO1 ATP6V0D1 GTF2I ZNF143 ATP1A2 CIT HMGCS1 HEATR5A INTS3 TUT7 GATC ATP1A1 CBX2 TAF2 USP7 CAPZB CGGBP1 SLC25A3 MRPL44 AARS1 RPS16 IKBIP PICALM ERLIN1 TRERF1 HLA-A YTHDF1 RPL12 NUP133 PPP4R3B PLOD3 CEMIP2 TARS1 ANKRD44 ZNF746 GTF3C2 RPL23A YY1 NUP205 PLAGL2 TPX2 DNAJA1 UBE2Q1 CNPY4 SENP5 SPTBN1 HNRNPM TRPC4AP CTTNBP2 LRRFIP2 CHD1 PKM PSMC3 DHX8 PKN1 TIMM50 VPS35 PCDHGB5 LTAP1 ZFYVE16 ALG8 DIS3 NENF DAZAP2 CAND1 CPSF3 CYGB DHX9 PARP12 ZNF428 MDP1 RABAC1 RHPN2 PIGK SYNCRIP CCT6A ALB FMN1 NUP160 PSMD13 ANKRD11 MORF4L1 VCP BAZ2A LONP2 FDPS COA3 CUL2 RMDN1 RANGAP1 PPP4R1 URM1 PCNA TCF25 COG4 RB1 TIGD1 SMYD3 USP16 PARP4 SCP2 CNTNAP3B ACTL6A UTRN ETV4 SCAF4 PDK4 LCP1 PSMD7 UGGT2 ARF6 EIF3B NFATC1 UBA6 COPB1 NAV2 SPTAN1 ACSL3 PDE4DIP ALDOA GATD1 MAGED1 ARFGAP3 ZER1 VIRMA IFT172 EDC4 TLN1 INTS4 POMP PCCB ANP32E COPS8 SEL1L3 HLA-E SRPRB SMCHD1 HMG20B TKT KYAT3 PMEL TPCN1 RFC4 USP10 HSPA8 MCM3 BTD FBXW11 HNRNPDL SBF1 CSDE1 OSBPL10 OSMR IRS2 TSLIG2 ISOC1 COPG1 PSMB5 POLR3D FBXO21 DDX46 SECISBP2L HEXB SOX4 IMPDH2 AKAP8L UEVLD SBNO1 ANXA2 AP3M2 TSC2 IQGAP1 IL6ST PUM3 EIF4G2 MSH2 GMPR ARID4B ETF1 RRBP1 FGFR1OP2 MTHFD2 EPG5 FBXO32 AP1B1 TYRP1 ZC3H11A H1-10 PSMB3 MARCKS RBM4B SYNE2 BUD23 GTF2E2 HNRNPK GNB5 NOL6 HNRNPC IGBP1 H1-0 XPNPEP1 FLII BRD4 ZBTB38 KIF5B LEMD2 TMCO1 HECTD1 RSU1 TIMM29 UCKL1 NOB1 WDR36 PCBD1 ARFIP2 FAM50A TFPT NES SNRPB2 IST1 TWF2 ABCA1 PRR14L
Column: 41467_2020_16588_MOESM5_ESM.xlsx-3_2_SKMEL5_10-Unnamed_2
Caption: DMSO for each cell line, and data were normalized using hipMHC standards (Supplementary Fig. **3**)  Supplementary Data 3

Genes (527): SIL1 METTL3 ISYNA1 PSMB2 NGLY1 RIGI UMAD1 FLNA TRIP12 ITGA5 HMCES CCT6A RPL8 LMNA YES1 SLC5A3 LOXL2 S100A1 FKBP11 MAP7D3 GGH TAF1L CYP27A1 NUCKS1 AP1M1 ABCD1 NUS1 POLR2L HSPB1 LAMB2 CAPNS1 TNPO3 USP11 RPL18A DEK RBMS1 MAP3K6 EIF4A1 DDX5 LONP2 SHTN1 TCAF1 HK1 DIS3L EPS15 ACTB TRAPPC3 EEF1A2 ELP1 NOP56 PSMD12 MAVS G2E3 CTSB VCP TENM4 DCTN6 SSR4 MORF4L1 ABHD17A ASTN2 LAMTOR5 VIM SERPINE2 VPS8 GIPC1 GTF2E2 MYSM1 FAR1 MCM3 FOXO4 PEBP1 TPI1 TOMM5 TLK2 RTL6 NCAPD2 CEP95 TUBA1B IFI6 LTBP1 UGP2 GARRE1 PSMB5 RAVER2 SETD6 CMTR1 KIAA1217 MPDZ DYNC1H1 EIF4H SPECC1L TMCC3 SYNE2 BAG6 EEF1A1 SNX17 KIF20A DMBT1 BTBD1 HMGA1 NOP58 ABL1 PRKAR1A SCFD1 HMGN2 TMEM138 COASY DCBLD2 KRT18 LSM5 LSM14B RNF213 ZFYVE16 CTHRC1 LSS CYFIP1 PCDHGC3 CPQ CDC45 IGF2BP3 ANKRD54 MDN1 STMN1 NIPA2 SNTB1 CD9 IGF2R FASN POLR2A COQ10A PTPRF CDC50A PSEN2 KRT8 RBM8A GBA1 YWHAQ GABPB1 GSTP1 CTNNB1 CERS5 HNRNPF UTP14A ABL2 S100A6 CHRNA1 SHQ1 DPP7 NMD3 EWSR1 ADAM10 FAF2 LAMB1 NOP53 EIF6 UBA52 FXR1 SHCBP1 QPCT ST13 TNKS SLC39A7 PBRM1 NDUFC2 ZNF543 SCARB2 HEATR5B TAF1C CKS2 ANXA5 SH3GL1 UBR4 PRORP BTF3 CDKN2A ARAP3 G3BP2 RHBDF1 TTC32 EEF1E1 SORT1 PRPF8 PLEC UBE3C RAD23B TBK1 SETX MUL1 CRYZ HSPA4L POLR2E ATP6AP1 PFDN2 SLC26A2 PLXNA1 ODC1 RRP36 CALM1 NR3C1 PSMD2 NUDC NIPBL CTSC TUBB MMS19 CHERP CIZ1 TIMM23B LRRC59 MRPS9 ARFGAP3 TMEM185A RPS6KA3 ACTR8 ERO1A PPM1G RPS3 KIF2C CCDC93 RPLP2 HEXB SH3BGRL3 ITGA2 LRRC8D TADA1 MAPKAPK2 ERCC6 PTPRE MAGED2 HEXA DNAJC8 PSMD6 MT-ND4 TMBIM6 WDFY3 HDAC9 PINX1 CAVIN3 RANBP2 DYNC2H1 CHD4 TTN IGF2BP1 SSX1 PSAT1 GFPT1 ACSL1 MAK16 SAR1A RHEB KLHL15 STAU1 SNRNP200 PPME1 RTL8C LATS2 ARHGEF2 GAPDH RUNX3 ITGA7 DDX51 SPTBN1 STK17A FBXO22 HNRNPA0 DCT PIM2 FAM120A OAS2 SMIM20 PIK3CD BSG RPS16 DPP9 RPN2 VIRMA VDAC2 NEIL3 IARS1 FASTKD3 PCNA STUB1 UBL5 COX11 FUBP3 PDCL3 HSP90AB1 GMNN MAP7D1 BTRC EIF3L RUNX1 PLCL2 SEMA4C SWI5 LIMS1 SPTAN1 WDR83OS BLM CHEK1 PTGES2 WDR12 POLR3C NBEAL1 MYH9 FTO ARL2 TPR EEF2 CASP9 PIK3R1 IQGAP1 ACBD3 APC SDE2 RNASEK MYOF DIP2B IRS2 PARP14 CNN3 PDCD11 RNMT MMUT MTREX MT-CO2 PHF10 STK3 VDAC1 DYNLRB1 RO60 SETSIP CHPF2 PPIP5K2 HSPA1A CDK1 CD2AP LRCH3 TMEM64 TPCN1 PPIA NASP GNL2 HAUS2 ZBTB38 TYW1 SARNP ASAP2 RABGGTB AHR CEBPZOS MED19 GOLGA2 UBAC2 INTS8 RPL9 FMNL3 TENT4B AHNAK IPO8 S100A11 CKAP5 EFTUD2 DNAJB6 FNBP4 COX7C PCMT1 ZMIZ2 SP110 PFN3 TRPC4AP SPG11 SMU1 NQO1 ZMYND8 INTS1 PSMA3 NUP160 PRAME CPSF1 YIPF3 WDR46 PABPN1 CAMK1 DNAJC13 CCT2 ELP2 NDUFB6 IGF2BP2 UBE3A CEP15 PMPCA HSP90B1 HNRNPC NUP43 LIPA RTN4RL2 FBXL4 TUSC3 GIGYF2 ACTN1 ZC3H11A APOBEC3F TENT4A H3C1 SUMO2 P3H1 PUM1 TNKS2 RPL15 SSB WDR35 SUPT16H ASNS REDIC1 NHP2 C10orf88 SMC4 CD276 FAM3C HNRNPL HNRNPA1L2 CCZ1B RASSF1 CTH MKI67 RPL7L1 CD44 GAD1 CSDE1 PPL ZFP36L1 RILPL1 TUBE1 AKAP9 SIN3B YWHAE RINT1 PMEL HSD3B7 ANXA2 FBRSL1 PRKG1 MGAT1 KRTCAP2 FKBP9 ZCCHC14 CTSD EXOC1 JADE1 TRAF1 DHX36 NPAS3 NELFCD GSN POLR2B NUP35 WDR3 SOAT1 CCND1 NMT1 PFDN6 PPP2R1A EIF4G1 ASAH1 MAT2B TSG101 PKLR ZNF697 CD151 SF3B1 CLIC4 EIF3I TGOLN2 RASSF8 CTTN RPL7A SMIM8 HAT1 COPB1 PMM1 TXN HNRNPM LYN CFL2 SGK1 POLR2H UBR2 MRTO4 NDUFS1 RPS25 BUD23 STX18 TDP2 DEGS1 EZR EIF3G PRKD1 MED27 NPC1 IDE PRKDC TFRC NIP7 SOX9 DAAM2 AIFM1 COMMD2 AGO2 CTBP2 COPZ1 PATZ1 GLB1 CSTF3 RPS29 TIMCC SMARCD1 PPP1R12A VPS36 PDE12 MIF VPS37A SRP14 HNRNPA2B1 FKBP1A HMGN4
Column: 41467_2020_16588_MOESM5_ESM.xlsx-3_3_SKMEL2_1-Unnamed_2
Caption: DMSO for each cell line, and data were normalized using hipMHC standards (Supplementary Fig. **3**)  Supplementary Data 3

Genes (552): FASN PCMT1 CERS5 FLNA CYP27A1 ACTN1 E2F3 ZNF143 HSPA9 PSEN2 CFL2 FKBP9 ABCD1 MAT2B NCAPH DNAJC7 HNRNPF POLR2E GANAB MPLKIP STX18 CCND1 ANK2 BLM CCT2 BYSL CSDE1 SLC35A3 MSMO1 CCDC50 VPS8 NOL7 PRKD1 TXN CRYZ YWHAB ZNF322 NUP35 TPI1 PPIP5K2 LRRC59 GIGYF2 RPS16 EAF1 VAT1 PLEC RPUSD3 RFT1 VPS13D HSPA13 SLC25A3 SMC4 ALYREF LRSAM1 VCP SETD6 UBE3C TNKS SEMA4C SLC25A38 HSPA1A TUBE1 PDE4DIP METTL25 SDC3 CEBPZOS SOAT1 APPL2 FDPS CNN3 TPR NASP KRTCAP2 ACOX1 AP1M1 MIF ZBTB38 CTHRC1 MED13 APOC3 DONSON CCT8 PPP2R1B INTS1 CCZ1B GYPC RO60 GOLGB1 C20orf96 KMO SMIM20 DDR2 PIK3R1 TUBB MGAT1 NCDN TTC21A CYFIP1 TUBB6 SGK1 SORT1 CCT7 ARHGAP31 METAP1 HNRNPA1L2 HSPA4 RBM8A WARS2 TNKS2 SCO1 URB1 CRYBG1 EXOC7 MID1 ARHGEF2 NDUFC2 NDUFB6 TRIM63 RRP36 UBL5 RPN2 PSMB7 RAD23B CDC73 RHBDF2 EFTUD2 PRPF8 PA2G4 PGM2 KLHL20 ASTN2 DNAJB6 TRRAP MELTF FAM3C DIS3L EIF6 IPO7 TNIK TAF1C COPS6 RPL10A POLE4 LAMTOR5 ACTB BRWD1 ITGA5 SMIM8 PMEL TDP2 FNBP4 CD9 TGOLN2 FBXO17 C5orf34 TUBA1B PTPRZ1 HNRNPA0 PKM NGLY1 IGF2BP2 HNRNPA3 HNRNPR ASRGL1 SPTBN1 PTGES2 PRKD3 TENT4B EWSR1 POLR2B MMUT HDAC9 SHQ1 CDC27 MDC1 S100A6 TSG101 COL11A1 ZMYND8 ARFIP2 MSH2 SMARCD2 SMARCD1 PCNA POLH PIK3CD MDN1 ARL2 RPL21 FERRY3 KLHL15 FOXO4 TAF1 SSX1 F8A1 HMCES AP2S1 ADAM10 ZC3H11A MED13L MUL1 MKRN1 DSN1 C19orf44 G3BP2 FBXW11 ILRUN RUNX3 CCDC177 CEP350 RNF213 RPS6KA5 BBS2 TMED7 SAR1A STAU1 HSPG2 MAGEA1 UQCRC2 DEK HEATR5B CABLES1 UBR2 NELFCD PHF10 PALS1 RANBP2 TENT4A COQ10A TCAF1 RNF145 BUD23 EIF4G3 NR3C1 COPZ1 PCYT1A MPDZ S100B GMNN TRAPPC2L DYNC2H1 MORF4L2 RBMS3 NRP2 RPL15 CD63 TOPORS DCT CSRP1 PPM1G TMCO1 PAQR3 RPSA TMED3 DUSP19 POLR3C IBTK ATF7IP G2E3 SYNE2 CEP128 SNTB1 NUP160 COPA YIPF3 HDLBP RNF123 COG1 ARFGAP3 TRIP12 ADD1 LRPAP1 TMEM64 CCT3 PARP14 CTH VPS45 CAMTA1 SLC39A7 PSMB5 ACSL3 NIP7 WDR48 PPT1 FTO BAG6 KIF20A PIP5K1A POLR2L SATB1 NIPA2 CTTN MGA MED26 PTPRF LAMB2 PRPF19 ITSN2 GSK3B HNRNPL EIF4H DYNLL1 LBR VIM DCUN1D5 NIPBL DDX51 RFC3 ELP1 CPNE1 WDR83OS CKS2 TIMM23B SHTN1 ZCCHC14 HEBP1 MLYCD NAMPT TCF25 NUP210 CUL7 PRR14L TRIO POP7 PARVA VPS36 MRTO4 COG2 GFPT2 SOS1 TFDP2 APOO GALNT10 PKP4 PSMD6 AKAP9 UHRF2 HNRNPK MAGEC2 HNRNPA2B1 FXR1 ISYNA1 MYLK KIF2C MYSM1 ZNF697 DYNC1H1 TFRC STK4 TK1 PPM1A FLNB PNPLA6 PTBP1 ZNF148 EZR GNL2 LIMS1 UTP20 TYW1 POLR2A NTMT1 GCN1 TOPBP1 NOP53 PRKDC DNAH6 WDR46 PSMB2 ACSL1 NEDD9 SACS NUP43 TUFM ACTR8 SPTLC2 CFDP1 CIZ1 USP14 TRAPPC3 APOBEC3D EEF1A1 SPTAN1 CTNNB1 NATD1 SUMO2 IK KPNA2 SLC29A1 NOMO2 GAPDH ANXA5 PSMB4 MAVS MAGEA3 FMNL3 FAM120B CAMK1 FAR1 TSNAX CPQ WDR35 AAGAB LRCH3 ASAP2 ENO1 CHD6 WDR3 ITGAV STK17A LMNA SLC26A2 CPSF1 RRAGB ARF4 IDE TOMM5 GFPT1 GAD1 GPAA1 NPC1 GRID2 CNDP2 NDUFV2 RUNX1 SDE2 YES1 PLCB4 PINX1 TTR RAVER2 PSAT1 MAP7D3 RPLP2 RBM48 MAGED2 CGGBP1 SYNE3 POLR2H PPM1H CTSD SMARCC2 DPP9 PANK1 LATS2 ARAP3 ZMIZ2 SERBP1 UTP14A PRKAR1A EIF4A3 ACBD3 RPL7L1 CAVIN3 PATZ1 PUM1 ELP2 ZNF543 PFDN2 UMAD1 HAT1 MTIF2 HK1 PDGFD ALKBH3 IGF2BP1 MAP3K15 TNPO3 CDK11B PSMA3 IFI16 EIF3CL RPS3 FBXL4 FASTKD4 PTCD3 RIMKLB DEGS1 PSMD2 CD2AP RINT1 RPL9 INTS8 RFWD3 SF3B1 CAT ZNF354A CEP15 NOP58 ASPM MKI67 HNRNPM HIRIP3 SP110 RILPL1 TBK1 OGT GTF2E2 COX5B MRM2 NUDC DCBLD2 ELAVL1 UROD PFN3 SOX10 CLPB CAPRIN1 NECTIN3 SWI5 RTL8C PIM2 SNRNP200 DNAJC8 TIMCC HMGCR GABPB1 SMARCA4 RAB3GAP1 PAAF1 BSG HNRNPC COMMD2 ETNK1 SEL1L3 NEK6 HAUS2 ABHD17B RASSF8 PPP1R12A SRGAP2 DCTN1 C1D MAPKAPK2 DYNLRB1 DICER1 IRS2 UBR4 NMT1 TMBIM6 LSM14B EIF3L SOX6 NCAPD2 IARS1 SIL1 PDCD5 YWHAG NDC80 ALB CHD1L CCT6A
Column: 41467_2020_16588_MOESM5_ESM.xlsx-3_4_SKMEL2_10-Unnamed_2
Caption: DMSO for each cell line, and data were normalized using hipMHC standards (Supplementary Fig. **3**)  Supplementary Data 3

Genes (428): CGGBP1 DDX24 EIF4G1 SERBP1 GPNMB SELENOT FMN1 EXOC6B CLIP4 TIMM13 PYGB TMCO1 LDLR RPL7L1 H4C1 UBE2J2 IARS1 PRPF8 EXOSC4 BCL9 NCOA4 CLINT1 PPIA APC ZEB2 ENTPD6 UBE2C PEX13 NBEAL1 COMMD6 ORC3 TRIM11 EIF3H SENP5 RFC2 URB1 EIF4A3 NAV2 KDM1B PKM MIDN ROBO2 POLR2B CAPRIN1 DNAJB12 CCT5 BLOC1S1 AGAP3 COPB2 MRPS7 COG5 DYNC2I2 MSH2 SNU13 COPS8 CHD3 SIL1 ZNF574 PSMD14 SRCAP AQR CCT7 RPL3 ATP6V0B USP7 ETF1 YTHDF2 MCM4 CD81 PPP3R1 DDRGK1 HEXA ERGIC3 ALDH1A1 PARVA SCAF1 PSMB2 NHSL1 PRKAR1A SNX30 FLNA STK3 LSS PHRF1 ZWINT ASRGL1 EMC10 SNRNP200 PLK4 PRELID1 UFC1 CFAP97 FAM50A PRKDC PSMA5 PARVB PEDS1 RAB7A RP1L1 TSPAN7 MYO1C YIF1A RASA3 RPS29 SEC23B MTHFD2 HSPG2 ABCD3 PSMB7 GTF2E2 NONO AP3M2 TOB1 LMNA PABPC1 MEGF10 ARPC2 DNM1 TIMMDC1 RIPK4 TNPO3 POMP G3BP1 ARID4B DDX3X FTO FCHO2 UGCG ITPKA CCDC127 CYC1 MPP1 WLS CA8 USP16 SOAT1 SLC27A3 LDHA GLB1L THRAP3 DDX52 RPN1 RPS14 SIGMAR1 NDUFC2 NEK6 CTSD ZFP64 PRELID3B STAT6 KYAT3 MRPL43 PEPD GNG12 CEP78 RPS6KA3 TASOR RHOC QDPR IRS2 RAI1 KDSR RINT1 EEF1A1 AKAP9 MORF4L1 HDAC10 ZNF503 RMDN1 CSDE1 ACTG1 RPS7 RPS11 FBXW11 RRM2 WDR1 HADHA WWTR1 KIDINS220 POLR1D PPP2R1B RPL24 P3H4 WASHC1 STEEP1 CDC5L ZBTB40 ITPK1 NAGPA PLEC DAZAP2 DCAF13 XRN2 ZC3H18 DNMT3A MKNK2 POLD1 SDC3 SUGP2 RPS10 TMED7 BZW1 EIF6 NUP98 MED19 CLTC RPS21 ZNF326 RBMS1 BUD23 RANGAP1 PLIN2 PSMG1 POLR2A GTF2H2 WASHC4 PCNA MELTF CSPG4 POLRMT TBC1D15 MITF HNRNPA1L2 TOB2 CTNNB1 VIM RPS19 BAIAP2L1 PDS5B EIF3D SEL1L DAPK3 ZBTB33 UQCC5 DCT KIF11 UHMK1 TRAPPC5 NUP88 INPP5F COX7A2 ANXA1 SLC46A1 NAGK MED14 HMG20B ITGA6 PMEL GNB1 SLC35B3 MSMO1 POLR3A KPNA2 GUF1 PRKAG1 LONP2 TRUB2 TIMM23B TMEM147 RNF213 H2BC12 ATRN FANCD2 SNX9 CDK11B INTS8 PWP1 MOXD1 PTGR3 STAU1 NUSAP1 GATAD2A PRAME PRPF19 TMEM214 PLOD3 SLC75A1 TSLIG3A CD109 SLC25A32 PSMB4 CAPG PFDN4 UTP14A PREPL TULP3 TIMM50 ELP1 IL16 PRPF6 WARS2 DZIP3 MED6 YME1L1 ACTA2 ZNF106 CAVIN3 CPSF3 RPS3 SYTL2 UBE2T EIF3F FAM76A ITGA4 INTS3 MIMS1 YTHDF3 SYNE2 CEP15 EMC1 ALYREF NDUFA11 SUN2 SCOC NCKAP1L VMA22 MBP RABAC1 NUDC TUBB ZNFX1 PDE4DIP LAMB2 PPM1A QKI VDAC1 SNTB1 IFNA2 TNC DYNC1H1 HSD17B4 ATP1A1 VCP CYFIP1 DKC1 GTF3C2 EXT2 FASN PHB1 C20orf96 CIT ALKBH2 OSTM1 EP400 ANKRD10 STMN1 RPL5 RPS3A ANK2 TPD52 RNGTT PABPC4 ASAH1 NCOA7 ZC3HAV1 IFI16 PTBP1 TRPV2 TXN GNE ADAM10 PSMD4 SIN3B ACTN4 PSMB3 SNX19 HK1 ZC3H11A SEC61B ANAPC16 TIMCC PIK3C2A UTP4 PNKP MMADHC USF1 CUL7 NRP2 DCTN5 AHNAK YWHAQ API5 CCDC171 SLC25A6 TMEM158 AKIP1 PSMD2 FBXO11 RPS5 SATB2 SCARB1 HEBP1 SEC11A LRCH3 UPF1 CELF1 UQCR10 RFC4 OPA1 SPC25 AAMP ECD HK2 DCBLD2 SRSF8 SCFD1 RTKN HNRNPLL RNASEH2A SRPX KRT1 UBE3C GHITM SACK1D ATP8B2 PSMA1 PDCL CHD4 HIF1A NDUFA6 ACSL3 COPG1 MOB1A NOC2L PPP6R3 TAOK2 MKI67 EFTUD2
Column: 41467_2020_16588_MOESM5_ESM.xlsx-3_5_SKMEL28_1-Unnamed_2
Caption: DMSO for each cell line, and data were normalized using hipMHC standards (Supplementary Fig. **3**)  Supplementary Data 3

Genes (927): STAU1 RPS14 HNRNPA0 IDE KIF13B QPRT TMED7 HNRNPA1L2 TIMM29 ZCCHC14 NIP7 ZNF106 TNC HSPD1 SELENOT ACSL3 HPS4 PARP1 ERGIC3 CAT TUBB MYEF2 SEL1L3 TFIP11 FBXW11 MPLKIP TOMM5 TRAPPC5 RINT1 USP14 RPL3 AKIP1 ITSN2 CCT3 LTK IRAK1 FERRY3 GBP3 NDN RBMS2 EIF3D MITF SDE2 PFDN5 RDX TMED10 DYNLT1 SEC11C SNAPIN TMCO1 FTO DYNC1H1 ACSS1 ERAP1 HEBP1 INPP5B TLK2 SRP68 PRORP CHD1L SCFD1 ABCC4 HSD17B4 NAMPT FAM120B WARS2 CYP27A1 GIGYF2 PPP2R1A MED6 FAM3C PWP2 CNN3 AHSA1 KAT6A POLR2L SSR4 SWI5 DIP2C ZNF543 C20orf96 DUSP19 RTL6 RPN2 SH2B3 C5orf34 ATP6V0B RPL15 AP1M2 DCUN1D5 UTP14A GCN1 TRIP12 PLCL2 NUS1 PCMT1 CAPRIN1 LRCH3 DPP9 PTGR3 APPL2 IFI16 CNTNAP3B G2E3 RASA3 PWP1 SRPX DDX51 ETF1 HES1 VMA12 CAPZB SLC33A1 CCDC171 UBA52 USF1 URB1 MAGEA3 COMT SGK2 PFDN1 IARS1 SCO1 DYNLRB1 RIMKLB SEMA4C SLC27A3 RPS6KA3 ANAPC16 TRAPPC2L RAVER2 TTR CABLES1 PUM1 PFDN6 GNPNAT1 SOX10 SF3B3 PRKDC PIK3CD NUP35 ATOX1 LDHA SNRPA1 XYLB SLC25A3 PTGES2 TTC32 CELSR1 ABHD17C SLC39A7 MMUT STAT6 SIAH1 POLE SMCHD1 RPS17 CHD6 SLC7A5 CPNE1 HSP90AB1 SORT1 TEFM ATP6AP1 LSM5 TOLLIP SLC26A2 EEF2 DDX24 LRPAP1 GPR143 PDE12 CTHRC1 NCAPH GALNT10 PRELID1 LAMB2 XDH ELL2 LMNA ELP2 NBEAL1 SOS1 GEN1 CHERP POMP IGF2BP2 GCC1 NAP1L4 HSPG2 PSMD6 PLRG1 HNRNPK RNF213 GAPDH TIMM23B RPS5 FAM86B2 RPL9 MAPKAPK2 PSMB5 BAG6 PSMD14 IL13RA2 ATP1A1 CD109 ASRGL1 PRKAR1A EMC1 RNASEH2A VPS4A CYFIP1 GNL2 ZNF264 NDC80 SRP14 SIN3B PRAME TNKS2 CFB RPS3 SEC23B VPS13D CTSE RPL7 DNAH6 NCAPD2 NOP53 TIGD1 ZNF670 ID4 COMMD2 MED13 YTHDF3 CAMTA1 TMEM9B CDK11B UBE3C RNF145 ABLIM3 EZR EIF6 ACTR8 COPG1 GNB3 CIZ1 IRS2 PFDN2 RPLP2 SYNE3 TYW1 YES1 STK3 FUS RNF123 TRIM63 TAOK2 RPS6 DDX5 ARMC6 RFC4 SNX2 PIGT MELTF PEX1 NEK6 ILRUN GOLGB1 SLC27A1 SASH1 SGK1 TRRAP BYSL TPD52 YIPF3 RUBCN ALB RPS11 PSIP1 PARVA YWHAE OPA1 FMN1 GAD1 NDUFS7 NCOA4 AHNAK INPP4B TDP2 UBXN8 MTHFD2 ARHGAP31 EIF2B1 TRAPPC3 STK17A WDR48 ITGA4 CCT6A CAD RRAGB ZC3H11A PCBP1 ACTB SNX8 FASN TTF2 STEEP1 CEP128 PDE4DIP GTF3C2 UMAD1 SOX6 SYNCRIP DIS3L PRELID3B LRRC59 ADD1 POLR3A ZNF322 MTREX EFTUD2 GARRE1 SMARCD2 WDR1 COPS8 VIRMA LRSAM1 SETD6 CIRBP G3BP1 EWSR1 CTTN PDCL3 MGAT1 CAVIN3 VPS45 HNRNPLL GIPC1 HIGD1A ZNF143 MVB12A BTF3 AAGAB SLC35B3 KLHDC2 PLCB4 RPL7L1 CDC50A CLPB PIR POLH SHTN1 DICER1 PHB1 MBTPS2 MSMO1 CPQ KIF2C PHRF1 SNX30 FEM1C PRKD1 MKI67 NOMO2 SNPH RBM48 RMDN1 NONO SACK1D CCT8 GPNMB F10 MAP3K7 PREPL FOXJ3 COG2 FAR1 EIF5A GNB4 MPDZ PSEN2 SPTAN1 HNRNPL ITGA5 EPS15 LONP2 IFI6 ZNF697 LSS DYNLL1 VPS8 NDUFS5 ADAR UBR4 SETSIP UBE2T SMARCD1 HMOX1 YME1L1 UBL5 PTBP1 SENP5 MCM3AP CD99L2 WDR46 DNHD1 TAPT1 DZIP3 POLR2B FOXO4 DNAJC9 WASHC4 RPUSD1 RPA1 GSK3B KYAT3 BDP1 ZMIZ2 DTX3L NME6 COQ10A ZFAT NEIL3 WDR35 INTS1 ALDH1A1 SREBF2 SUGT1 NELFCD SMTN TOPBP1 FYCO1 MAGED2 DRG1 STAM SMARCA4 PTPRZ1 ASAH1 YWHAB PFN3 PABPC1 METTL3 MCAT RPS16 CEPT1 KIF11 ANXA5 HMG20B INPP5F SEC16A LRRC8D CERS5 INTS5 ARF4 MED12 SRGAP2 PSAT1 FBXL4 SMU1 YTHDF2 NECTIN3 CTNNB1 HDLBP GRID2 SOAT1 ANK2 VPS36 LAMTOR5 COL11A1 HIF1A HSPA9 EIF3L PEX26 VDAC1 CPSF7 METTL9 RASSF8 RPS19 EIF4H PSMA3 MOB1A ALYREF MAPK6 CEP350 DEK PSMC5 PARVB DDX3X ECD SMARCC2 ETNK1 ADAM10 JMJD6 RO60 DHX15 TNPO3 MRTO4 KRTCAP2 EIF4A1 IPO8 PCNA API5 LSM14B NGLY1 SYNE2 RPS29 SNRNP200 PTPRS SIL1 TRMT6 CRYBG1 PSMB2 RAB7A NPC1 KDM1A RPS21 ATF7IP PPIA COPS6 METAP1 DIP2B TCAF1 DCUN1D3 ARFGAP3 TRPM2 JAK1 GATAD2A AQR PMEL UBR2 BBS2 DCBLD2 ORC2 APOO TENT4B MKRN1 AGAP3 NDUFB6 YIPF5 TGOLN2 AFG3L2 RILPL1 FLNA STMN1 ATP5F1B KLHL15 VDAC2 DYNC2I2 MAGEA1 RUNX1 ATP1A2 WDR3 DNM2 AP1B1 CPSF1 RUNX3 CFAP97 RPA2 AAMP PLAA TK1 CDC27 ZEB2 SP110 ARL1 TMCC3 MAD1L1 G3BP2 NMD3 CRYZ CSDE1 TRIM11 SUMO2 CNDP2 CD63 NUP54 HNRNPCL3 PARP14 FXR1 FASTKD4 NDUFA11 ZEB1 INTS3 BUD23 MDN1 MAK16 BSG CFL2 HACL1 FCHO2 ZWILCH TMEM147 SRP54 AEBP1 PLEC DCT EAF1 STARD7 DNAJC7 NEDD9 APEH EEF1A1 ZMYND8 TIMMDC1 CAMK1 SPTLC1 C19orf44 PSMB7 CLUH NUP210 IQGAP1 VIM MYSM1 NOL6 ZNF703 NUP43 RFWD3 PNKP PDS5B ARFIP2 UHRF2 MCM4 HAUS2 NMT1 GBF1 TRAF1 COX7A2 HK1 ITGA2 WDR83OS PRPF8 CCND1 SUPT6H SPTBN1 ARHGAP40 MAGEC1 TNPO2 COA3 ZNF574 CD9 ETV4 NIPBL DNTTIP2 RFC3 CCDC127 GFPT1 SMARCA5 RBM8A WDR20 UGP2 TPCN1 CLINT1 BLOC1S1 RAD54L2 MCM6 MED27 GFPT2 ORC3 TIMCC DKC1 AZIN1 PIK3R2 ZBTB40 H2BC5 MAP7D3 SLC29A1 SPECC1L ITGAV NUP88 HSPA13 CAPG CUL7 CCNA2 DEGS1 DNAJB6 SMC4 PPM1H CCDC107 CCT2 HIGD2A FKBP9 BLM PDCD6IP FMNL3 HAT1 HMCES NAGPA ANXA1 ARHGEF2 NIPA2 TMEM33 HAGHL HSPA1A KLHL7 SCAF4 PRIM1 PALM2AKAP2 S100B ACTN1 HIPK1 AP2S1 VLDLR SLC75A1 DDRGK1 AP3M2 TAF1C POLR3C TUBA1B SATB2 AMIGO3 GMNN PRPF19 MRPL43 SSB PLBD1 AARS1 NUP160 ZNF579 TPI1 ELAVL1 PPM1A UBE2J2 RANBP2 TMSB4X POLR2H PLOD2 NUDC RAD23B MUC12 AIFM1 CKS2 MAP3K15 TTF1 NOL7 RPN1 APC TMED3 RTN4RL2 NMRAL1 ARL2 XYLT2 NATD1 SAR1A DCTN1 SMIM8 PHF10 CCT7 NR3C1 MSH2 INTS8 UHMK1 ZSWIM8 SLC20A1 USP36 ABCD1 PIK3R1 ATP5MJ STX18 ZBTB33 SSX1 SLC25A32 PYGB SNX14 WDR12 TRAPPC10 MED26 SHQ1 TUBE1 IGF2BP1 DAZAP2 SPTLC2 IK MLANA WWTR1 RANGAP1 CNTNAP2 POLR2A HNRNPH2 WASHC1 SLC45A2 PKM RHOC MOXD1 POP7 KPNA2 TMEM64 RBM39 RPSA ELP1 NDUFC2 SDC3 UQCC5 FDPS ARFGEF2 CPNE8 SLC25A38 KIFC3 ARAP3 TOPORS FBXO11 DPY19L3 TLN1 SLC25A5 PIM2 TOB2 CAVIN1 WLS TFRC CLTC HSPA8 XPO6 TSSK1B FYTTD1 ENTPD6 DAPK3 AKAP9 SH3GL1 DAD1 HDAC10 TUBB2A ASAP2 TIMM13 SLC38A12 HNRNPA2B1 GPAM ANKRA2 CCZ1B COPB1 PSMC1 RPL24 SRRM1 LBR MAGED1 SF3B1 ATP6V0A4 POLR2E TUFM QDPR EXOC7 STAT1 MUL1 TMEM41B SLC5A3 COPA GANAB SCOC EMC10 DDOST TNIK CDC5L HSPA4L FAF2 USP32 ASCC2 PPP1R12A PEDS1 CD2AP LYST PSMB3 CUL4B LATS2 ZBTB38 SIGMAR1 MEA1 KIN UEVLD GPN1 ATP6V0C ZC3H7A METTL25 PLIN2 SETD7 TNKS NOP58 CEMIP2 FUBP3 PSMD2 TENT4A ACBD3 C6orf89 CDC25A HDAC9 LIMS1 CCT5 NIBAN2 ITGA6 HMGCR TRPV2 PHACTR4 APOBEC3D PDZD7 NDUFA6 DNAJC8 RHPN2 EIF3CL RRP36 POLR1B UTP20 CTH EIF3H H4C1 PCDHGC3 KIDINS220 TXN GUF1 VAT1 TUSC3 MRPS7 RPS7 NUP98 DAAM2 RHBDF2 SLC6A1 MAVS GTF2E2 NASP TIMM50 NRP2 PSMB4 TSG101 ROPN1 COPB2 KRT79 CSTF3 MORF4L1 C1D HNRNPM
Column: 41467_2020_16588_MOESM5_ESM.xlsx-3_6_SKMEL28_10-Unnamed_2
Caption: DMSO for each cell line, and data were normalized using hipMHC standards (Supplementary Fig. **3**)  Supplementary Data 3

Paper: PMC7265461 (part 1 of 2)
